Source: Rummagene, which extracts columns of genes from supplementary tables. Genes are given as human symbols even where the study used another organism, and not in the table's order.

Genes (5): CCL2 CCL22 CCL8 CCR7 CXCL10
Column: fimmu-16-1554341.nxml-Table_9-Gene_name

Genes (8): ACTB CCL17 CCL2 CCL22 CCL8 CCR7 CXCL10 GAPDH
Column: Table1.docx-0-Genes

Paper: PMC11973270
